Source: Rummagene, which extracts columns of genes from supplementary tables. Genes are given as human symbols even where the study used another organism, and not in the table's order.

Genes (48): BUB1B, CCNE1, CDKN2A, AR, CD274, ALK, CASP8, CHEK2, CCND2, AKT2, CTNNB1, BRIP1, BRCA1, ARAF, AKT3, EMSY, CCND3, BRD4, AMER1, ARID1A, ATRX, BAP1, CDKN1B, CHEK1, BARD1, CCND1, AKT1, ATR, ATM, CDK4, CHD4, B2M, AURKA, DDR2, ASF1A, BRCA2, ARID2, AXIN1, CIC, CDH1, APLNR, CDK12, CDK6, APC, BRAF, DDX11, COL2A1, ACVR1
Column: supp_mcs.a006109_Supplemental_Tables_.xlsx-Table_1-Unnamed_1
Caption: Supplemental Material

Genes (48): IDH2, FANCD2, GATA3, FGFR1, ERBB3, ERCC5, EGLN1, FANCG, ESR1, FGFR2, DICER1, FGF19, IDO2, ERCC2, ERCC3, EGLN2, IFNGR2, FANCE, ABRAXAS1, EGFR, ERBB4, DDX3X, FGF3, FGFR4, FGFR3, INPP4B, HOXB13, FANCF, GNAQ, FBXW7, FUBP1, FANCA, FANCM, HRAS, IFNGR1, EPAS1, EIF1AX, FGF4, GNAS, H3C2, GNA11, FH, IDO1, FANCC, H3-3A, H3C3, ERBB2, IDH1
Column: supp_mcs.a006109_Supplemental_Tables_.xlsx-Table_1-Unnamed_4
Caption: Supplemental Material

Genes (48): MYCN, MC1R, KDR, PALB2, NTRK2, MSH6, NTRK1, MUTYH, IRF1, MLH3, LZTR1, MAX, JAK1, MET, MYOD1, MRE11, NDUFAB1, MEN1, KLF4, MSH2, NTRK3, MDC1, KEAP1, KIT, NBN, NRAS, MTAP, MDM2, PDGFRA, MAP2K1, KRAS, MAP2K4, MLH1, MDM4, PDCD1LG2, MAPK1, KIF1B, PBRM1, MAP2K2, MAP3K1, NF2, MYC, NF1, MTOR, JAK2, PIK3CA, MDH2, MSH3
Column: supp_mcs.a006109_Supplemental_Tables_.xlsx-Table_1-Unnamed_7
Caption: Supplemental Material

Genes (48): PIK3CB, PTEN, RAD54L, PLAG1, RET, SDHAF3, RICTOR, SDHAF2, RAC1, PRKCA, RECQL, PMS1, SDHAF4, POLE, PIK3R1, PTPRB, PSMB5, PTCH1, RAD50, RAD51B, SDHD, SDHA, RAD51, RAD51D, PMS2, RRAS, RHEB, ROS1, RNF139, RB1, PPP6C, SDHC, RAD52, RASA1, SDHAF1, PLCG1, MAD2L2, RINT1, PPM1D, RAD51C, RIT1, RAF1, RNF43, PPP2R1A, PRKAR1A, RPTOR, SDHB, PTPN11
Column: supp_mcs.a006109_Supplemental_Tables_.xlsx-Table_1-Unnamed_10
Caption: Supplemental Material

Genes (30): SF3B1, SMO, TAPBP, SPOP, SMARCE1, TSC1, TP53, SMARCA4, YAP1, SMARCA2, TMEM127, STK11, TAP1, TRAF7, TAP2, SMAD4, TERT, TP53BP1, STAG2, SOCS1, XRCC1, TSC2, SUFU, SPEN, VHL, YES1, SMARCB1, STAT3, ELOC, SETD2
Column: supp_mcs.a006109_Supplemental_Tables_.xlsx-Table_1-Unnamed_13
Caption: Supplemental Material

Genes (21): NRG1, NOTCH2, RAF1, ERBB4, ROS1, FGFR1, AKT3, NOTCH1, PDGFRA, FGFR3, ERG, RET, FGFR2, ALK, NTRK3, MET, EGFR, NUTM1, BRAF, NTRK2, NTRK1
Column: supp_mcs.a006109_Supplemental_Tables_.xlsx-Table_2-Unnamed_2
Caption: Supplemental Material

Genes (21): FANCC, PTPRB, INPP4B, STAG2, NDUFAB1, TSC2, BRCA2, EGLN2, NTRK3, TAPBP, TP53, FGF4, SDHAF1, MLH1, TP53BP1, SMARCE1, PPP2R1A, FANCA, RAF1, MSH3, POLE
Column: supp_mcs.a006109_Supplemental_Tables_.xlsx-Table_4-Unnamed_1
Caption: Supplemental Material

Paper: PMC8559620
